Paper: PMC11318163
Source: Rummagene, which extracts columns of genes from supplementary tables. Genes are given as human symbols even where the study used another organism, and not in the table's order.

Column: 12967_2024_5541_MOESM2_ESM.pdf-0-DOX_R_72h_vs_Control
Genes (25): ACAA2 ACADM ACADVL ACO2 ACOX1 ACSF2 ACSL1 ATP5MK CISD1 CYB5B DLST ETFB HSD17B10 IDH2 IDH3A IDH3B IDH3G MDH2 NDUFS1 NNT SDHA UQCRB UQCRC1 UQCRC2 UQCRFS1

Column: 12967_2024_5541_MOESM2_ESM.pdf-1-DOX_R_72h_vs_Control
Genes (29): ABHD10 AK1 AK2 AK3 AKR1A1 AKR1B1 CAT CBR1 CBR3 CPT1A CPT2 CROT ECH1 ECI2 ETHE1 GLB1 GLRX GSTK1 GSTO1 IDH1 NAXE NNT PRDX4 PRDX5 PYCR1 PYCR2 SLC25A20 SOD1 SOD2
